Paper: PMC7645754
Gene lists read by software from the paper's tables and supplementary files (Rummagene). Names were converted to human gene symbols, whatever the organism studied; row order is not kept.

Column: 41598_2020_76117_MOESM3_ESM.xlsx-Genes_RT_qPCR-Unnamed_0; 41598_2020_76117_MOESM3_ESM.xlsx-qPCR_primers-Unnamed_0
Caption: LMNB2, TOR1AIP1, ITGB8, ECM2, and several more, were selected in our list (Supplementary Table **S3**)  Supplementary Information 3
Genes (51): MAD2L2 H2AZ1 TACC3 CGGBP1 TAGLN PARD3B USP53 ECM2 MYOCD PTTG1 ACKR4 RCAN2 MIF NHERF2 COL4A1 ARHGAP12 DCN ZMAT3 NUP93 CREBL2 ARHGDIA WASL MKI67 ANLN LMNB1 SLC25A46 ITGB8 GNB2 SEMA3D KLHL24 DCTN4 SVEP1 DLGAP5 ZMYND11 COL4A2 RANBP1 FSCN1 KIFC1 DTYMK FCHO2 MFGE8 IQGAP3 LIG3 HPRT1 SELENOP SMARCA2 GSTP1 PLSCR4 LMNB2 ZBTB33 RPS2

Column: 41598_2020_76117_MOESM2_ESM.xlsx-Blue-Gene
Caption: (cyclin-dependent kinase 1), which is a key player in cell cycle regulation20 (Supplementary Table **S2**)  Supplementary Information 2
Genes (673): TRNAU1AP IQGAP3 GEMIN4 SENP3 UQCRC1 CCT7 CENPN CSTF2 CENPK IMP4 CASP2 KIF20A SHCBP1 TUBB4B RACGAP1 RRM1 XPO6 ACTL6A TCOF1 MRPS11 MRPL18 TOE1 MSN MRPL24 PAF1 TTI1 NCAPD2 AAAS DROSHA IPO4 CDC45 FUS UCHL5 SPC24 FANCD2 VCP ELP6 TNPO3 TUBGCP3 ANAPC7 TUBA1C WBP11 RAD18 TDP1 CCT2 PACSIN2 ALYREF TSFM KIF11 DTD1 SAP30BP PRIM1 FAF1 HMGB2 POLA1 AIFM1 TRAIP TONSL POLE3 SNRNP25 NUP85 TOP2A ANLN DEPDC1B SAC3D1 TMPO POLE CDC7 WDR62 DDX39A TRAP1 TAGLN2 UFD1 EXOSC3 GNB1 PBK PDXP SRSF7 ORC6 CPSF3 DCAF7 VRK1 TUBA1B KXD1 PSMD4 PAGR1 CDCA8 CKS2 TIMM50 RECQL4 MRPS15 DARS2 CCDC86 SMC1A DEPDC1 ATRIP EIF4G1 SSRP1 CCDC34 PFDN2 AURKB PRPF3 ARPC1A ATP5F1B ACTR1A PCBP1 CSE1L MGME1 PFN1 LSM2 POP1 METTL3 LIG1 GLE1 MACROH2A1 ZWILCH POLA2 PLK4 BUB1B NOP14 USP10 TOMM5 RNASEH2A SLC19A1 WRAP53 RANGAP1 PSMB3 DHX9 NONO TK1 MCM3 PTTG1 NUF2 SF3A3 LMNB2 FBL APEX2 NUP155 CNOT9 NOP58 FARSB DNMT1 LMNB1 SAE1 MDH2 MYBL2 RBM14 RRP1 PRELID1 CCAR2 BYSL DNAJC9 HYLS1 PHF5A PAICS CENPH TTLL12 VDAC3 KIFC1 POLR2D KNL1 SLIRP WDR5 SUV39H1 NDUFA6 TEDC2 MKI67 NXT1 RPL36AL BABAM1 XRCC6 POLE2 EMG1 RRP1B PIF1 PSME3IP1 MCM3AP RAD54B CCT4 MAD2L1 U2AF1L4 KIF18B WDR74 PA2G4 EMC8 SNRPF RRP36 WDHD1 NUP88 TUBB SKA1 MRPS5 NOP9 DBF4 NDC1 UBE2T DNAJA3 CCT3 EXO1 NUSAP1 EIF3I FEN1 GTF3C5 ERAL1 EIF4A1 UBE2M EIPR1 RAD54L KMT5A SPAG5 PFAS BOLA3 NCAPG CCNA2 POLG COX5A MRPL52 MCRS1 CHEK1 CKAP2 BCS1L WDR76 MCM10 RFC4 KAT5 CHTOP GTSE1 SF3B2 DHFR KIF22 POP4 CCNB2 RAD51D PRPF19 SRSF2 CCT5 BARD1 EEFSEC PLK1 PES1 PRC1 EXOSC10 TUBB6 PRPF4 PINX1 HSPA8 NUP35 CENPW MASTL KPNB1 POP7 RFWD3 PPP1CA CCHCR1 PSMB2 TUBGCP2 TCP1 MCM8 MAD2L2 RPA1 MRTO4 NOP2 ASF1B HAT1 GINS2 NEIL3 TPM3 HSPD1 HNRNPUL1 SMS LIN9 EIF5AL1 DDX56 CLN6 METTL17 NLE1 STMN1 UHRF1 COMMD4 ESCO2 TACC3 NOL12 ASH2L ADSL RRP9 JPT1 CKS1B KHSRP CNTRL HNRNPM EWSR1 RNF4 KIF4A CENPU PSMB7 BIRC5 ARHGAP11B CEP128 MTHFD1 GTF2H4 OIP5 NUCLEOLIN HMBS NUBP1 RHNO1 PCNA CEP164 FIRRM PIMREG ANAPC15 GEMIN6 CCNF NSL1 GTF3C6 APOBEC3B MXD3 MCM7 HAUS8 HELLS NSMCE4A CINP GINS3 EMD TIPIN MND1 E2F1 WDR4 RUVBL1 FANCE TIMM10 KNSTRN ELAC2 TIMM22 LRR1 GINS4 COA4 RAD51 CDC20 TRIP13 COPS3 ATAD2 GRWD1 HNRNPA2B1 SNRPB MELK DTYMK EME1 TENT4A C1QBP FOXM1 KIF20B SMC4 IPO9 VPS72 RBBP7 WDR77 NUP93 RAB8A SUV39H2 RCC1 SNRPD3 RRM2 PSMC3 MRPL58 XRCC1 EZH2 HASPIN HNRNPAB KIF23 MRPL37 XRCC3 HMMR RBM8A RFC5 POLD3 PSMC4 H2AX MTFR2 CDK1 RPA3 NCAPD3 HARS1 NASP KARS1 NCAPH2 KIF14 SAP130 ZWINT KIF15 NSD2 MCM2 POLR1E CS NUP107 DMAP1 CDC6 TIMELESS ACAD9 TUBB3 BUB1 KRI1 RBM19 DLGAP5 ARID1A RAD23A PSMD1 FBXO5 BLM CDCA2 GLRX3 CHTF18 TROAP LYAR DKC1 USP5 STIP1 NUDT1 PRMT1 TOPBP1 DONSON UBL7 KPNA2 GPATCH4 TPX2 NEK2 SUPT16H SNRPD1 POC1A RIC8A MRM2 BAP1 BRMS1 CHAF1B EXOSC8 SRRT XRCC5 ASPM GTF3C2 TOMM6 MDC1 RNPS1 CIP2A RAD51AP1 DSN1 SNRNP40 CDC25A U2AF1 SIGMAR1 CBX1 CLSPN NCAPH BRCA1 RPS26 DHX16 PKN3 NDC80 TFDP1 CHAF1A NDUFA9 CDC25B SGO1 H2AZ2 CANT1 WDR46 RBL1 CENPM PRMT5 FOXK2 DCTPP1 CKAP5 DNAJC11 PRR11 PSMD7 SACK1D MCM4 PTMA POLD2 RFC2 SNRPA PARP2 CEP78 NCAPG2 ECT2 STIL CEP55 SNRPC MRPL9 PPIH DHX38 TARBP2 CCNB1 EXOSC5 EIF2B3 NOP16 PCLAF PDCD11 TRAF2 DCPS ABCF1 MRPS7 PQBP1 CENPF FANCA BUD13 PSMD9 HJURP CENPA ILF2 CPAP PRMT7 RAB35 PCMT1 CDCA5 SAFB SNRPG ARHGAP11A CAD CDKN3 RANBP1 POLQ HMGA1 CDCA4 CHTF8 ENSA ELAVL1 TUFM PSMA7 TIMM21 BORA CENPO CDK11B GINS1 TTC4 CKAP2L IMMT UBQLN4 MRPS2 EBNA1BP2 INCENP ERCC6L DCTN3 ILF3 NAP1L4 DDX27 NME1 PSME3 FADD CMC2 HIRIP3 REEP4 TBCD PKMYT1 ESPL1 PDCD5 DIAPH3 CENPL NOL7 SPC25 PDHA1 MRPL27 LSM3 AURKA SLC25A5 NELFE CDC25C SKA3 POLR3K CACYBP PSMG3 MRPL35 PSMC3IP SLC25A11 FUBP1 BANF1 BUB3 FANCG ENDOG PHF19 DBF4B SNF8 RAN POLDIP2 LIG3 NOP56 TYMS NUP62 NUP205 H2AZ1 AATF MAPRE1 NFYC PWP2 ENO1 HAUS1 TEDC1 CFL1 DDX46 EXOSC2 PHB2 MIS18A HNRNPL DTL MCM6 CLTA PSMD14 DDX23 NSUN2 HSPE1 CHCHD3 TACO1 GMNN PSMD3 CCT6A MTA2 PPP2R5D SDHA EFTUD2 EEF1E1 ORC1 PSMD2 NABP2 RBMX SEPHS1 CENPE HAUS5 UQCRFS1 MCM5 DHPS EIF5A CENPI RFC3 CDT1 DCLRE1B SHMT1 PCNT SCLT1 PSMC5 SMC2 ZW10 HMGB3 TUBG1 CDKN2D TCF19 PARP1 LAS1L LSM4 SMG9 YBX1 SF3B4 TTK NUDC EIF4H KIF18A CIT ODF2 CDK2 CLPB CDCA3 CPSF4 FAM216A KIF2C PPIL1 EIF3B POLD1 NEMP1 GOT2 UBE2C LRRC45 NUP188 FANCI SGO2 NSFL1C KNTC1

Column: 41598_2020_76117_MOESM2_ESM.xlsx-Turquoise-Gene
Caption: (cyclin-dependent kinase 1), which is a key player in cell cycle regulation20 (Supplementary Table **S2**)  Supplementary Information 2
Genes (486): ZFTRAF1 APRT DGKQ PPP1R35 PPP2R1A LENG1 ADRM1 A1BG MAD1L1 AAMP SLC33A2 STK11 KATNB1 INTS1 PPP4C HSPB1 RPL8 HRAS FAAP20 UBAC1 DCAF15 GPSM1 PYGB MICOS13 MRPL12 TBL3 CYC1 FAU AP1B1 RAB40C ATP6V0C RCE1 SH3GL1 TAF1C MAPK8IP3 HDAC7 FAM89B ESRRA ETFB NT5C ISOC2 XYLT2 VPS37B SF3B5 ARHGDIA RBM10 LZTR1 COX8A MMP17 AKT2 NOSIP OGG1 PPP6R1 KLHL22 TUBGCP6 ARHGEF1 PHPT1 NDUFB11 MED15 NCLN HMG20B RPS2 TOMM40 FARSA PMPCA PRPF31 NDUFA7 BSG G6PD PLEKHJ1 RPS15 INPP5E GATAD2A PGLS NME1-NME2 INTS11 MYBBP1A R3HCC1 RNF126 CAPN10 TCF3 WIZ CDC37 MRPL4 TWF2 NTHL1 CLTB GPS1 TRMT1 NDUFA13 AXIN1 RPS19BP1 NFKBIB PTPN23 DOHH MAP3K11 CTBP1 ASPSCR1 CAPN1 ALDOA RAB11B ABHD17A RCN3 THAP7 PEMT FBXL6 MAP2K7 REXO1 MRPL28 LSM7 DNM2 SYDE1 MRPL36 NDUFS6 HACL2 FAAP100 NHP2 RBM42 IMPDH1 RRBP1 RFXANK EIF3G MECP2 DOT1L RPL35 RPLP1 MYO9B PNKP PTGES2 RPL18A IRAK1 GNA11 BCL9L SPG7 TSEN34 NCOR2 EDF1 MPST B4GALT7 MON1A MRPL53 NDUFV1 GIT1 LMNA RUVBL2 NR2F6 EMC6 ACTG1 PACS1 ZGPAT ATN1 TRIM28 CCDC22 SCAND1 RPP21 TIMM44 MIF ARHGEF18 ATP6V0D1 ZNHIT1 RNF31 MRPS12 RHOC MRPL43 MVB12A MAPK12 DECR2 SLC39A3 AKT1 ANAPC2 NHERF2 LYPLA2 TFPT TMEM259 PEX16 TRIR MED16 STX10 NELFA DVL1 RIN1 CHERP ALKBH7 NDUFS8 PEX14 TELO2 ARF1 VARS1 SPHK2 RAB4B SIRT6 LLGL1 PRR12 SCO2 TRAPPC14 DPP7 PAK4 BCL7C GAPDH MRPL41 ELOB RTEL1 PLEC TNRC18 DDA1 UBXN6 DUS3L GNAI2 TLE5 ARFGAP1 CHMP1A AP1M1 DNPH1 VPS18 EEF1B2 PPP1R14B AGPAT2 AKT1S1 ATP5ME TMEM115 FKRP POLR2E ST3GAL2 SHARPIN FLII LRRC47 PUF60 SURF6 DBNL ULK1 PUS1 GGA1 CSNK1G2 BRF1 RHOT2 MED22 XAB2 ZNRD2 POLR2F MRPL23 MED25 COMTD1 ECI1 RPL29 FBXW5 NUBP2 U2AF2 PIN1 GIPC1 MBD3 NACC1 AP2S1 RELA NDUFAF3 POLR2J CHCHD5 NDOR1 SELENOO DRAP1 RBCK1 TSC2 ZNF282 FSCN1 ZNF593 FASN POLRMT IRF3 RPS5 RAVER1 PRKCSH PLOD3 HCFC1 INPPL1 ALG12 TRIP6 HSPBP1 EPN1 DMWD SRM KEAP1 BCKDK TSSC4 ADISSP DNLZ CSK NOC4L PFKL SCRIB RPLP2 ZDHHC8 ACO2 FKBP8 WDR18 NDUFS7 ZC3H18 ACADS CTU2 PLCB3 SPSB3 GRK2 ARFRP1 TRMT61A SNRNP70 RGS19 SSNA1 ATP5F1D SCYL1 IFRD2 GPAA1 GAK TRAPPC5 EXOSC4 GAS2L1 PPARD RAB1B BAD ARPC1B INO80E MGRN1 KIAA2013 TRAF7 SIN3B RPL36 DHX37 FURIN NME3 MFSD12 ARAF FBXL19 MIIP SCAMP4 GFER UPF1 SLC16A3 HDAC10 FLNA DPP9 NELFB TCIRG1 TRIM3 WFS1 TNK2 PNPLA6 MIB2 DPM3 NDUFA11 ANAPC11 CLUH MAP2K2 GPC1 MPG MLST8 ZNF444 TGFB1 HOMER3 CHMP6 SIRT7 IDH3G PLEKHM2 GADD45GIP1 DDX54 GUK1 AP3D1 CCDC124 GTF2F1 CPSF1 MRPL34 MZT2B STRN4 COPE CCM2 TICAM1 TRAPPC12 SF3A2 UBE2S MTA1 SMARCA4 RPS6KA4 SGTA B3GAT3 PLXNA1 RHOG EEF1D DGKZ NOC2L RABAC1 PIP5K1C MAPK7 LONP1 CC2D1A NME2 TOLLIP MRPL38 ST6GALNAC4 YIF1A RNF40 ZNF598 CTDP1 TMEM129 SART1 NAA38 MBOAT7 TBCB CXXC1 HGS VPS51 ROGDI EDC4 AP5Z1 COX5B LZTS2 PHB1 SCAF1 STUB1 RPS6KB2 DPP3 ATG4D DUS1L TGFB1I1 KLC2 ASB6 ATAD3A NR1H2 SELENOH TRMT2A GNB2 WDR83 TRIM11 ATG4B PPAN MZT2A PKD1 DNAJC5 TAX1BP3 HSF1 TIMM13 JMJD4 PKN1 ROMO1 TRIM41 CLPP RAI1 SLC39A13 AP5S1 DBN1 LMAN2 STK25 CYBA MRPS34 BRD1 DDX49 PPAN-P2RY11 PPP1R16A RNPEPL1 GPN2 PLXNA3 CHCHD6 MIGA2 ZNHIT2 BCAR1 AURKAIP1 CDC34 CLCN7 PPP1R9B RPS9 CD320 CIAO3 TYK2 AK1 RPTOR AP2A1 CTTN MRPL55 PAM16 FZR1 ZNF668 NDUFB7 VPS28 PTDSS2 PTBP1 POLR2L PHLDA2 PLIN3 UBE2J2 SNAPC2 GET4

Column: 41598_2020_76117_MOESM2_ESM.xlsx-Green-Gene
Caption: (cyclin-dependent kinase 1), which is a key player in cell cycle regulation20 (Supplementary Table **S2**)  Supplementary Information 2
Genes (61): UBR2 SCP2 ARHGEF6 UBE2B TRIM22 REV3L YPEL5 RHOBTB1 ARHGAP26 ELF1 B2M RAB29 HIBADH MR1 POLI SPIDR ARL1 GABARAPL2 BABAM2 WDR19 ITGB8 PDCD4 SNAP23 LAMTOR3 STX6 IFT57 JAZF1 HGSNAT MKRN1 PGRMC1 STAT2 DCAF6 RUNX1 FBXW11 PLPP3 RAB9A SEC22B PARVA OPTN BBS4 TTC8 SAR1A TCF7L2 BBS1 SMARCA2 ANAPC16 NBR1 DIPK2A ALDH3A2 DCAF5 UGCG SUMF1 GNS ATP6AP2 RECK ACOX1 RHOQ ASAH1 IL10RB DYNC2LI1 RRAGB

Column: 41598_2020_76117_MOESM2_ESM.xlsx-Magenta-Gene
Caption: (cyclin-dependent kinase 1), which is a key player in cell cycle regulation20 (Supplementary Table **S2**)  Supplementary Information 2
Genes (307): RBPJ NCKAP1 SLC30A6 FRS2 PMS1 ARL8B USP8 HNRNPH2 SUMO1 JMJD1C ZFAND6 SPTLC1 SEC62 CMTM6 PPP3CB UBA3 SEL1L SETX UFL1 SACM1L PPP4R2 ATG14 MKLN1 UBA5 STX17 MAT2B PPP2R5A ATM SLC30A9 CRBN NR3C1 EPS15 PRPF40A TMEM167A COPS2 TBK1 CDC50A USP34 UBE3A SMARCA5 BMI1 SCAMP1 GNA13 G3BP2 RASA2 TAOK1 C3orf38 RNF19A SOCS4 SAMD8 AGGF1 ZNF654 FBXO30 PTBP2 RAB12 AEBP2 GNG12 BLOC1S6 RANBP9 PAPOLA YTHDC2 CAND1 PRKACB SIKE1 YTHDF3 RAB10 TRAPPC6B AP3S1 EXOC5 UBXN4 TNKS2 BBIP1 TMED7 BBS10 CCNC SENP6 C6orf120 DENND4C CSDE1 PHIP WDR26 CNOT8 MICU2 ATG5 PPP2R5E CHM CD47 ZMYND11 SRP9 SMAD5 SCFD1 MED21 PPP1CB PPP2R3C EEA1 SMNDC1 TDP2 RYBP VMA21 PRP4K VPS36 CUL3 FNTA MMGT1 SDCBP STK3 RAB1A PUM2 DHX36 FYTTD1 YME1L1 TRIP11 CD302 ATMIN SNX6 RBL2 GNAQ REEP3 ZHX1 EXOC1 TRAM1 ABRAXAS1 XRN1 TAB2 CDC73 SDHD TNPO1 MSL2 TRPM7 ZDHHC20 SYPL1 ZZZ3 TCEA1 KRIT1 SLC30A7 TNKS MTPN AGFG1 ZNF638 NUFIP2 WASL FBXO11 GOLPH3L DCAF10 AASDHPPT PRPF39 SPRED1 ARHGEF12 SRSF11 PRKAA1 ARHGAP12 FCHO2 ARFGEF2 RAB18 RABEP1 LTN1 ZRANB2 COMMD10 TRAPPC11 TMED5 ARFGEF1 GCC2 KLHL9 RAB11A DDX6 YY1 RAP2C TMF1 WASHC5 ITCH TIA1 ARIH1 TOMM20 GTF2H3 COMMD8 TRPC1 MED4 STXBP3 QKI SNX3 YIPF5 NDUFB5 PJA2 VPS26A PSMD10 RAD17 LZTFL1 WASHC4 IL6ST SCAF8 MAP3K7 UBE2D1 ATP11B MOB1A AP5M1 NCK1 SLC30A5 SOCS5 XIAP ARID4B LSM14A RAP1A NCBP2 PURA COMMD3-BMI1 TMEM126B PDCL ZMPSTE24 USP33 VHL SEC63 RNF139 RAD23B MED13 NUDT21 RAP2A MAN1A2 ATF2 NDUFA5 UBQLN2 POLR1F FMR1 CAPZA2 FNIP1 COG3 ORMDL1 UBE4A AHCYL1 PEX2 APPL1 IFNAR1 OPA1 RAB14 PPP3CA PPP4R3A STAM2 FEM1C VAMP4 RBMS1 DIS3 STRN3 UBE2D3 WTAP RAB22A LAMP2 PDS5A RPL22 WAC ANO6 TBL1XR1 TENT2 RAB3GAP2 UBE2Q2 SOS1 PDCD6IP TRUB1 FBXL3 VPS54 CCNG1 DNAJC3 DCTN4 DICER1 DCUN1D4 ATRX SMAD4 ATF1 PPP1R2 TOP2B GTF2A1 UBE2E1 PRKD3 MBIP GTF2H1 AKAP11 UFM1 MDM2 CNOT2 THUMPD1 ATG12 RAB8B PEX3 CUL5 SCAF11 RAB2A YAP1 TRAPPC8 VPS4B STAG2 CAB39 PPP4R3B RIDA YES1 BTBD1 CSNK1A1 TMED2 SOS2 RLIM CHD9 ROCK2 SREK1 RB1CC1 AP3M1 PTEN SP3 CGGBP1 IDE NEMF

Column: 41598_2020_76117_MOESM2_ESM.xlsx-Black-Gene
Caption: (cyclin-dependent kinase 1), which is a key player in cell cycle regulation20 (Supplementary Table **S2**)  Supplementary Information 2
Genes (43): MYOCD F2R CSRP1 SDC2 TAGLN ACTA2 HEYL IGFBP7 COL4A5 COL4A1 MYH11 SORT1 CD4 F2RL2 ADCY4 ITGA7 SRGN FGD4 GNAI1 ADAMTS15 FUCA1 TGFB2 COL11A1 PADI2 FHL2 MFGE8 ADAMTS7 JAG1 TEAD3 PPP1R14A ARHGAP31 MYL9 COL4A2 PRSS23 PDE3A CALD1 TCF7L1 TPD52L1 ACTG2 ADCY6 RHOB PLAT LMOD1
